Paper: PMC8576871
Gene lists read by software from the paper's tables and supplementary files (Rummagene). Names were converted to human gene symbols, whatever the organism studied; row order is not kept.

Column: JCB_202010178_TableS1.xlsx-Nomenclature_List-Unnamed_3
Caption: In Caenorhabditis elegans, GFP/RFP-tagged dynein-2 HC and LIC subunits (see **Table S1**)  shows the nomenclature of C. elegans proteins mentioned in the text and their corresponding homologues or orthologues in humans  Click here for additional data file
Genes (19): B9D2, IFT88, DYNC2H1, DYNC2I2, IFT74, B9D1, TMEM67, RP2, TMEM107, KIFAP3, CC2D2A, IFT43, DYNC2LI1, IFT140, HYLS1, KIF17, NPHP4, CEP290, DYNC2I1

Column: JCB_202010178_TableS1.xlsx-Nomenclature_List-Unnamed_4
Genes (5): DYNC2I2, DYNC2I1, DYNC2LI1, DYNC2H1, TMEM67
